Paper: PMC3962046
Source: Rummagene, which extracts columns of genes from supplementary tables. Genes are given as human symbols even where the study used another organism, and not in the table's order.

Column: v1.xml-Table_1-Gene
Genes (7): CRHR1, CRHR2, GAPDH, IL10, IL6, NGF, NR3C2
